Paper: PMC3582052
Gene lists read by software from the paper's tables and supplementary files (Rummagene). Names were converted to human gene symbols, whatever the organism studied; row order is not kept.

Column: BMRI2013-704818.nxml--Gene_name
Caption: The subjected ESTs along with their gene names and resulting contigs are listed in **Table 4**  The ESTs and their corresponding contigs obtained from CAP3 ServerPancreasGCKAVPR2ICA1BI962895.1SOX13RRADANKRD23
Genes (6): ANKRD23, GCK, SOX13, AVPR2, ICA1, RRAD
